Paper: PMC8483992
Gene lists read by software from the paper's tables and supplementary files (Rummagene). Names were converted to human gene symbols, whatever the organism studied; row order is not kept.

Column: main.nxml--Name
Caption: by staining with Viobility 405/520 fixable dye (Miltenyi). Antibodies (Abs) used are indicated in **Table 1**  Antibodies used in the studyCD8αCD3CD44IFNγTNFαCD62LCD4IL-17AIL-5IL-4
Genes (6): IL4, SELL, IL5, CD44, CD4, IL17A
